Paper: PMC12533155
Source: Rummagene, which extracts columns of genes from supplementary tables. Genes are given as human symbols even where the study used another organism, and not in the table's order.

Column: ADVS-12-e03891-s008.docx-0-STK25-interacting_proteins_NCBI_database
Genes (27): ACACA ACACB ACAD11 AKAP9 ANAPC16 ANGPT1 APP ARL13B ARV1 ATP2B1 C9orf72 CAB39 CCNDBP1 CDKAL1 CEP70 CHMP4C GOLGA2 PDCD10 SERBP1 SIKE1 SLMAP STK24 STK26 STK3 STRIP1 UBQLN4 YWHAZ

Column: ADVS-12-e03891-s008.docx-0-STK25-interacting_proteins_NCBI_database_1
Genes (25): CLCN7 CLEC16A CPVL CTTNBP2 CTTNBP2NL DYNLL1 EIF4A3 EVA1C FGFR1OP2 GNG2 GOLGA2 GOLGA6L9 GORASP1 HBS1L HDDC3 HSCB HSP90AA1 HSP90AB1 STRN STRN3 STRN4 SUGT1 SYT6 TAOK1 TAOK2

Column: ADVS-12-e03891-s008.docx-0-STK25-interacting_proteins_NCBI_database_2
Genes (27): IHO1 IKBKG KCNA6 KIF20A KIFBP LATS2 LIN7C LRRK2 MAD2L1 MANF MAP4K3 MAPK9 MFHAS1 MILR1 MOB4 MOS MTDH MTMR6 MTPAP TAX1BP1 TBC1D9 TCP1 TIMP2 TOLLIP TRIM27 TRIM45 UBE2D3

Column: ADVS-12-e03891-s008.docx-0-STK25-interacting_proteins_NCBI_database_3
Genes (25): NEDD4 OGT PBX2 PDCD10 PGCKA1 PHKA2 PLEKHA4 POLR3K PPP2CA PPP2CB PPP2R1A PPP2R1B PPP4C PRNP PROSER2 RICTOR RIPOR1 RPL12 RYBP STRIP2 TAOK3 USP36 YWHAB ZDHHC17 ZNF598

Column: ADVS-12-e03891-s008.docx-0-PD-L1-associated_E3_ligases_UbiBrowser_database
Genes (20): BTRC CBL CBLC DTX1 FBXW11 MARCHF1 MARCHF11 MARCHF2 MARCHF3 MARCHF4 MARCHF5 MARCHF6 MARCHF7 MARCHF8 MARCHF9 NEDD4 PAFAH1B1 SKP2 SOCS7 SYVN1

Column: ADVS-12-e03891-s009.docx-0-Gene
Genes (6): CD274 GAPDH IFNG IL2 PDCD1 STK25
